Source: Rummagene, which extracts columns of genes from supplementary tables. Genes are given as human symbols even where the study used another organism, and not in the table's order.

Genes (16): SNRPD3 SOX2 ZEB1 SNAI2 CD44 TWIST1 VIM ZEB2 MMP2 SNAI1 POU5F1 MMP9 NANOG RPLP0 TWIST2 KLF7
Column: 13046_2020_1775_MOESM1_ESM.docx-2-Gene_Symbol
Caption: Silencing of KLF7 gene expression in OV-90 and PEO**1**  Additional file 1: Table S1A. Sequences information related to KLF7 siRNA pool. Table S1B. KLF7 transcript variants recognized by KLF7 RT-qPCR oligos. Table S2. Primer sequences used for RT-qPCR

Paper: PMC7702713
